Paper: PMC6792331
Gene lists read by software from the paper's tables and supplementary files (Rummagene). Names were converted to human gene symbols, whatever the organism studied; row order is not kept.

Column: 12864_2019_6127_MOESM2_ESM.xlsx-Kristina_primers_full_version-Target
Caption: stimulation or important for Gram-negative sepsis control and resolution, and three house-keeping genes (ACTB, RPL3**2**)  Additional file 2: Table S2. Primers used to confirm inflammatory response in pigs stimulated with LPS by RT-qPCR. (XLSX 17 kb)
Genes (35): B2M, CASP1, CCL20, CCR5, CD14, CXCL10, CXCL13, CXCL2, CXCL8, GAPDH, GSN, HMGB1, HSPA1A, IDO1, IL10, IL12A, IL1B, IL1R2, IRAK3, IRAK4, IRF3, ITGAM, ITGAV, NFKB1, RELA, RPL32, S100A9, SOD2, STAT1, STAT4, TLR2, TLR4, TLR7, TNFRSF1A, TRAF6

Column: 12864_2019_6127_MOESM2_ESM.xlsx-Kristina_primers_full_version-Gene_Symbol
Genes (37): ADGRE5, B2M, CAPG, CASP1, CCL20, CCR5, CD14, CXCL10, CXCL13, CXCL2, CXCL8, GAPDH, HMGB1, HSPA14, IDO1, IL10, IL12A, IL15, IL1R2, IRAK3, IRAK4, IRF3, ITGAM, ITGAV, NFKB1, NFKBID, RELA, RPL32, S100A9, SOD2, STAT1, STAT4, TLR2, TLR4, TLR7, TNFRSF1A, TRAF6
